Paper: PMC7131892 (part 169 of 222)
Gene lists read by software from the paper's tables and supplementary files (Rummagene). Names were converted to human gene symbols, whatever the organism studied; row order is not kept.

Column: NIHMS1554664-supplement-Sup_DataSet_4.xlsx-GO_ALS_AB-Unnamed_132
Genes (40): ADPRS, BUB1B, CACNA1E, CD1D, CENPK, CHRNB1, CLTC, CNOT1, COL4A2, DNAH17, EEF2, EGFR, FBXL16, GHRL, INPP5D, JAGN1, JUP, LCAT, MED1, NARS1, NFKB1, PAM, PBK, PDCL3, PGLYRP4, PMF1-BGLAP, POR, PPP1R9A, PRKN, PSTK, RNF20, SIGIRR, SLC16A1, SOHLH1, STRA6, THOC7, TOR1A, TRIM59, TWIST1, ZBED3

Column: NIHMS1554664-supplement-Sup_DataSet_4.xlsx-GO_ALS_AB-Unnamed_133
Genes (39): ADRB2, AGT, ATG4B, BCR, BMP4, CACNA1D, CDK2, CNPY3, CPNE1, CRH, CYP19A1, DENND5B, DMTN, DYNC1I1, FBXO32, GHRL, GLRA1, HERC2, HGS, KCNH6, LIF, MEN1, MPZ, MVB12A, NEUROG3, NOS1AP, NSD2, PPA1, PUM1, RAB33B, RPL23, S100A9, SLBP, SLC3A2, STK16, TUBB4B, WARS2, WEE2, ZSCAN21

Column: NIHMS1554664-supplement-Sup_DataSet_4.xlsx-GO_ALS_AB-Unnamed_134
Genes (39): ABCE1, ADAM10, ATP2A2, CAPRIN1, CCNB1, CPA4, CPLX2, EDNRB, EIF2AK3, EPHA4, FSHR, HJURP, IL6R, INAVA, KALRN, KCNB1, KCNS3, KIF19, KLHDC7B, LDLRAP1, MRPS15, PCSK9, PLIN5, PPARGC1A, PTGER2, PTGIS, RNF111, SACM1L, SH3GL1, SIX3, SNRPD2, SPINK13, STAT6, STOM, TLR5, TSEN54, UBE2L3, VASN, ZNF276

Column: NIHMS1554664-supplement-Sup_DataSet_4.xlsx-GO_ALS_AB-Unnamed_135
Genes (39): ACADM, APOBEC3G, CDK4, CNTNAP2, ERRFI1, GIP, HAT1, HNRNPD, IFI16, IL10, KCNB1, KCNMB3, MED1, MTTP, NUP98, OSCAR, PAK1, PISD, PLSCR3, PSD2, PTH1R, PTK2, PTPN22, RGS12, RNF166, RUSC1, SEPTIN2, SLU7, SMAD3, SNAI1, SNRPB, SNX27, SVIL, TMCC1, TRIM28, TYW2, UBL4B, VAMP2, WNT1

Column: NIHMS1554664-supplement-Sup_DataSet_4.xlsx-GO_ALS_AB-Unnamed_136
Genes (39): AIM2, AMFR, APC, ARHGEF2, BRF1, CCT5, CD300LG, CDK5, ERP27, FOSB, GRIK1, GTF2H1, HMGCL, IL1B, KALRN, KCNH1, LEF1, LILRA2, MYO5A, MYOD1, NIBAN1, NPPA, NR5A1, PCID2, PI4KA, PINK1, RAB43, RSPH1, S1PR1, SHANK1, SHISA9, SLC51B, SLX4, STXBP6, TEF, TTBK1, UBE4B, WNT10B, WRNIP1

Column: NIHMS1554664-supplement-Sup_DataSet_4.xlsx-GO_ALS_AB-Unnamed_137
Genes (38): ANK3, APOBEC3D, AQP5, ASH2L, CHD7, COL2A1, CRH, CTSV, EGF, EIF4E2, FCER1G, FOXA2, FOXI1, GLI1, GOLGB1, KCND3, KCNE3, KIF13B, LITAF, NKX2-2, NOL6, NSUN4, NUP85, PCBP1, PIGY, PMF1, PRKCD, PRR5L, RPS23, RPS27A, SHANK2, SMO, SSTR5, STK11, TARS3, TRAF3, UBB, UBE2J2

Column: NIHMS1554664-supplement-Sup_DataSet_4.xlsx-GO_ALS_AB-Unnamed_138
Genes (37): ADAT2, APOA2, APOBEC3C, BSND, C9orf72, CDK4, CENPB, CHD4, CHP1, CPAP, CSPG4, CST11, DARS2, DCTN1, DOHH, ESD, FGF23, GNG3, HMGB2, IRF2, LRP5, LRRC8C, LRWD1, MRPS9, NKX2-2, NUGGC, PDX1, RAB5A, RNF139, RPAIN, RSL1D1, RUSC1, SCN4B, SNX33, TRPC6, TSC1, UBE2D2

Column: NIHMS1554664-supplement-Sup_DataSet_4.xlsx-GO_ALS_AB-Unnamed_139
Genes (36): ABCG1, ASTN2, BAG3, CAMK2N1, CD55, CELA1, CNTRL, CORO1B, CPSF2, EML6, F2RL1, FASTKD2, FBXL13, IARS1, IL6, KASH5, KCNA2, LEP, LRRC8D, LRRK2, MMP7, NEUROD1, PDPN, PPP1R1A, RBCK1, RFX4, RPS7, SERPINA10, STAT3, THRA, TMEM108, TRIM5, TRPM4, UBXN2A, XPO7, XRCC3

Column: NIHMS1554664-supplement-Sup_DataSet_4.xlsx-GO_ALS_AB-Unnamed_140
Genes (36): ASF1A, BANF1, CACNA1B, CHRNB2, CREB1, DISC1, DUOX2, DYNLL2, FBXO27, GBA1, ID1, IREB2, JUP, KCNH6, KDM4B, MFGE8, NR1D1, ONECUT1, OSBPL11, PFKM, PIK3R4, PKIB, PNPT1, PRDM12, RAET1E, RPSA, SRC, SYCE2, TEK, TRAF6, TRIM28, UBE2G1, USP19, VANGL2, VSNL1, YRDC

Column: NIHMS1554664-supplement-Sup_DataSet_4.xlsx-GO_ALS_AB-Unnamed_141
Genes (36): ARSG, BRCA2, CADPS, CATSPER1, CCNF, CDC40, CFAP206, CTDNEP1, FBXO44, FOXC2, FOXO3, GJA1, GPR35, GSTK1, HOXD4, IL22, INHBB, MARCHF1, MICAL1, PARD3, PDLIM5, PML, POT1, RELA, RNF8, RPL15, SHPK, SPC24, SYK, TACO1, TGFA, THOC6, THRA, TNFSF18, TRIM28, TSEN15

Column: NIHMS1554664-supplement-Sup_DataSet_4.xlsx-GO_ALS_AB-Unnamed_142
Genes (35): ACOT2, AHCYL1, ATP1A1, BAIAP2, CCDC40, CLDN1, CLEC4E, CLVS2, CTR9, DNMT1, FOS, GLIS2, HAT1, HSPH1, IGFBP4, KCNE1, KLC2, KLHL1, MED10, MRPL47, MYO1C, NIBAN1, NUP210, ORAI3, PML, PRDM13, SLC2A2, SLC51A, SMARCA4, SMC6, SYVN1, TMEM64, TRIB1, TYW1, ZIC1

Column: NIHMS1554664-supplement-Sup_DataSet_4.xlsx-GO_ALS_AB-Unnamed_143
Genes (35): ADORA1, ADRA1A, AKT1, ATP1A1, CHMP6, CKAP5, CLEC4D, DLST, DNAJC1, EGFR, F2R, FKBP10, GHRL, GMNN, GPM6A, GPR88, KIF13B, KNSTRN, METTL6, NKX6-1, PIAS3, PWP1, RAN, RNF122, SCN4B, SGMS1, SGO2, SMAD1, SMARCC1, STARD4, TRAF2, TRIM58, ULK3, XPO6, YWHAH

Column: NIHMS1554664-supplement-Sup_DataSet_4.xlsx-GO_ALS_AB-Unnamed_144
Genes (35): ADORA1, ALDH6A1, BAIAP2, BSN, CD80, CLASP2, COL6A1, CSF1R, EIF5A, EPHA2, GJC1, HSP90B1, IRGM, JUNB, KCNA3, KCNB1, MYOD1, NCBP1, NGDN, NMD3, NTRK2, POLG, QTRT1, RPL12, SHH, SMARCA4, SNX33, SPRY2, SRF, UCN, VHL, VPS37D, VTI1A, ZNF304, ZSWIM2

Column: NIHMS1554664-supplement-Sup_DataSet_4.xlsx-GO_ALS_AB-Unnamed_145
Genes (35): AGFG1, AIMP1, AP1G1, BCR, CDK5R1, COL6A2, DDB2, FBXO41, FOXA1, GABRA2, GRIK2, IGSF3, KCNA2, KLF4, LAMTOR1, LILRA2, MACROH2A1, MIS18BP1, MTHFD1L, MYC, NEUROD2, NSUN6, NXT1, PINK1, PRKAA1, RPL23A, SLC51A, SLC8A1, SYK, TICAM1, TOPBP1, TP53, TRIM72, UBXN2A, ZMYM2

Column: NIHMS1554664-supplement-Sup_DataSet_4.xlsx-GO_ALS_AB-Unnamed_146
Genes (35): APP, AQP7, ARK2C, ASTN1, ATP13A2, BCL6, CAMTA1, CD300A, CDO1, CLDN19, CPEB2, DAB2IP, FABP5, FBXO40, FCGR1A, GBA1, KCNJ10, MARS2, MEAF6, MIF, MITF, MRPS14, NKX2-5, PDE4DIP, PLEC, RNF138, SFN, SLC9B2, SMO, TBX19, TCAF1, TEP1, TRIM24, WBP2, XPO4

Column: NIHMS1554664-supplement-Sup_DataSet_4.xlsx-GO_ALS_AB-Unnamed_147
Genes (35): AQP3, BSX, CALHM5, CTNNA3, DTX3L, EAF2, EIF2AK4, EXOC3, FBXO21, FDXACB1, GAK, GPER1, GRIA4, HMGB2, KAT2B, MYC, NARS2, NDUFAF2, POLR3D, RAD23A, RCN3, RRS1, RTP2, SAFB2, SGO1, SIRT3, SLC9B2, SRMS, SRRM1, TICAM2, TP53AIP1, UBE2J2, USPL1, VTI1A, ZBTB35

Column: NIHMS1554664-supplement-Sup_DataSet_4.xlsx-GO_ALS_AB-Unnamed_148
Genes (35): AGAP3, CALR, CARTPT, CCN1, CDK5, CLIP1, ECI2, EPO, FOXA1, FOXP1, HMGB1, HPGD, IL12A, ITGB2, KCNG2, KMT5C, LYN, MAD2L1, MAPK15, MDM2, MTERF2, PAK2, PAM, POLG2, PTPRK, RELA, RNF168, RSL24D1, SCN5A, SLC18A2, SOD1, SORL1, STAT5A, TMEM163, YOD1

Column: NIHMS1554664-supplement-Sup_DataSet_4.xlsx-GO_ALS_AB-Unnamed_149
Genes (34): ABCA5, ADGRB1, APP, ASS1, CASQ1, CAV3, CENPA, DNMT1, DYDC2, EGFR, EMILIN1, FBXW12, GATC, IPO8, KCND2, KLHL36, LIAS, LIPC, MAP2K2, MAP3K10, MB21D2, NF1, NRSN1, NSMF, PTPN11, RAD21, RPS24, SLC26A11, SLC30A8, SLC4A2, SMURF1, STAT5B, TNIP2, VPS11

Column: NIHMS1554664-supplement-Sup_DataSet_4.xlsx-GO_ALS_AB-Unnamed_150
Genes (34): AARSD1, ADAMTSL4, AKT1, ANAPC10, AQP3, BMAL1, CRH, DDO, DRD1, DYRK2, FBXL8, GALR1, GPER1, HNRNPD, KCNA4, KDM3A, LATS1, MEN1, MTERF4, NETO1, NOL6, PRKD1, RAX2, RGS3, RNF41, SCRIB, SETD2, SIGLEC15, SIN3A, THOC6, THY1, TRAF3, VPS28, WNT3A

Column: NIHMS1554664-supplement-Sup_DataSet_4.xlsx-GO_ALS_AB-Unnamed_151
Genes (33): AQP2, ARID5B, ATL3, CAMK1, CHRM5, DLX2, DUSP6, GABRG3, GAS6, GLIS1, IST1, KCNC2, KDR, LMO7, LOXL2, LY96, MRPS2, MUC15, NLRP3, NR0B2, NR1H2, NRGN, PDIA6, PRRT2, RGMA, RNF180, RPA1, SKA3, SLC6A3, SRC, TIMM23B, TSHR, WARS1

Column: NIHMS1554664-supplement-Sup_DataSet_4.xlsx-GO_ALS_AB-Unnamed_152
Genes (33): ANXA2, ATF2, CARM1, CAV3, CDX2, CNST, EFL1, ELP3, GJA1, H3-3B, HECTD2, KCNC2, KCNJ14, MRM2, MUC17, PPARG, PRKN, PROP1, PTPN22, RAB8A, RAB8B, RABGEF1, RAMP2, RB1, RNF38, SCN10A, SIAH3, SOAT2, SUMF1, TPST2, UCHL1, XPOT, ZNF675

Column: NIHMS1554664-supplement-Sup_DataSet_4.xlsx-GO_ALS_AB-Unnamed_153
Genes (33): ACADS, ANAPC16, ANXA2, ARID3A, CACNB4, CD36, CDH16, CHP1, CHRM1, CLOCK, COL8A1, CTNNA3, EPHB1, FOXC2, GDNF, GRB7, HGS, HHEX, LIF, MARCHF8, MUC3A, PI4K2A, RARA, RNF121, RPL41, SNCA, STXBP4, TERF2, TGM2, TRDN, TRIM5, VSNL1, WARS1

Column: NIHMS1554664-supplement-Sup_DataSet_4.xlsx-GO_ALS_AB-Unnamed_154
Genes (33): AHSG, AKT1, ARIH1, BMPR2, CEBPG, CENPN, CISD2, CLCN1, DECR2, DYNC2H1, FBXO11, FZD5, GRM5, HNF1A, IGF1R, KCNK4, KIF5A, MDFIC, MIDN, MYO1A, NR0B2, PCNA, PCSK9, PI4K2A, POM121, PTTG1IP, SEPTIN9, SNX6, SOX11, TRIM22, TSFM, UBB, VAX2

Column: NIHMS1554664-supplement-Sup_DataSet_4.xlsx-GO_ALS_AB-Unnamed_155
Genes (32): BARD1, BLOC1S1, CALHM3, CCT3, CD14, DCTN4, DNAAF1, EPO, GRIN2A, GSG1L, H1-10, HTR5A, IRS1, JUN, KRAS, LGR4, LTV1, MARVELD3, MSH6, NDEL1, NOD2, PDGFC, PLK2, PLSCR3, PPARG, RAB3B, RPL13A, RYR1, SARDH, STYX, TRIM44, ZFYVE27

Column: NIHMS1554664-supplement-Sup_DataSet_4.xlsx-GO_ALS_AB-Unnamed_156
Genes (32): AIM2, ATP2A1, BARHL2, CENPV, CHPF, DGKI, FBXO22, FGG, GJD3, HERC3, IGFBP3, KCNMB1, KMT5C, LPO, MAP3K10, MDM2, MEN1, NLGN2, P2RY12, PDPK1, PHF13, PLEKHM1, PLSCR1, PTPRT, RAN, RGS14, RPL17, SDAD1, SOX12, UBE2G2, WNT3A, ZFYVE9

Column: NIHMS1554664-supplement-Sup_DataSet_4.xlsx-GO_ALS_AB-Unnamed_157
Genes (30): AGT, AQP2, ATP5F1E, BGLAP, CACNA1H, CD1A, DCTN5, DPYSL5, DYDC2, FAF1, FGA, HDAC1, HERC6, IGFBP1, IL17RC, IRAK2, LRRK2, MAF, MYRIP, NCOR1, NOD2, NODAL, P2RY1, SCN5A, SERPINF1, SH3BP5, SMURF1, SRC, TAF5L, TARS2

Column: NIHMS1554664-supplement-Sup_DataSet_4.xlsx-GO_ALS_AB-Unnamed_158
Genes (32): ARID3B, ASH1L, BEST1, BHLHE40, BLOC1S3, CCNB2, CD1C, DHX9, EFNA4, EMB, EPC2, FGB, GNRH1, HYOU1, KCNB1, KCNH8, KISS1, MCEE, MEN1, MYOCD, NLGN2, OTUB1, PLK1, PRKCD, PRKN, RNF185, SCN8A, SMG5, SND1, SRP9, VPS25, WBP2

Column: NIHMS1554664-supplement-Sup_DataSet_4.xlsx-GO_ALS_AB-Unnamed_159
Genes (32): ARRB2, BRAF, CCNB1, CD1B, CDH2, CDKN2A, CDT1, CTNNB1, CUL4A, DLG4, HGS, IFNB1, ITGB3, KCNH7, KCNMB2, MICALL2, MYO18A, NUP42, PCNA, PLAG1, PRSS23, PWP1, RANBP17, RNF187, RPS26, RPS27A, SFPQ, SIRT5, STARD5, SV2A, SYT9, TUT4

Column: NIHMS1554664-supplement-Sup_DataSet_4.xlsx-GO_ALS_AB-Unnamed_160
Genes (30): ASPH, ATP13A2, CD2AP, CDC73, CLOCK, DLGAP1, DSTYK, FIGLA, GOT2, GPAT4, GRK2, GSN, HTT, ITIH2, KCNS3, LRRC26, MALT1, MAP4K2, MIS12, MRPS5, NR5A2, PELI2, PRDM15, RNF181, SARNP, SETDB2, SRSF1, SSTR4, SUMO2, YWHAZ

Column: NIHMS1554664-supplement-Sup_DataSet_4.xlsx-GO_ALS_AB-Unnamed_161
Genes (31): ADM, AGRP, ARID1A, ATP6V0D1, CALHM1, CASP9, CDCA8, CEP295, CLEC7A, CNOT9, GID4, HAVCR2, KAT7, KCNJ4, KIF5B, LRRK2, MRPS7, NETO2, PHETA1, PLN, PTPN22, RNPS1, RPL23A, SEPTIN2, SIRT3, SNCG, TGOLN2, TMEM129, WDR33, WT1, ZBTB7B

Column: NIHMS1554664-supplement-Sup_DataSet_4.xlsx-GO_ALS_AB-Unnamed_162
Genes (31): ACTL6A, ADAM9, AKT1, ALKBH7, APC, ARV1, CCT2, CD36, CENPF, CLSTN1, CTNND1, DCTN1, FBXO15, FHIT, GABRA5, GPR27, IL6ST, KRAS, LRP5, MUCL1, NCBP1, NSMCE1, NUP62, RBMS3, RFX6, RYR2, SERPING1, SPARCL1, TMPRSS3, UBE2V2, ZFYVE28

Column: NIHMS1554664-supplement-Sup_DataSet_4.xlsx-GO_ALS_AB-Unnamed_163
Genes (31): AGT, AK4, ANP32B, APBB1, ATM, BMAL1, BUB1, C1QTNF1, CBLC, CLPP, DMP1, EIF2A, EIF6, FABP9, FEM1A, GIGYF2, HINT2, LRP4, MAFF, ORC3, P2RY12, PDE2A, PDE9A, PRNP, RASGRP1, RYR3, STAG1, SVIP, TRH, TRIM56, VPS11

Column: NIHMS1554664-supplement-Sup_DataSet_4.xlsx-GO_ALS_AB-Unnamed_164
Genes (31): CBLC, CD36, CENPX, CLCN1, CLEC4E, CNEP1R1, CYGB, DSG1, EGLN1, FADS1, FPGT-TNNI3K, IRF4, KMT2A, LEP, MEPE, MRPS26, MSX1, MYD88, NAT10, NLRP12, PBX1, PRKCE, RACK1, RANBP6, RPS3A, SMURF1, STRADA, SYNPO, UBE2E3, UMOD, VPS28

Column: NIHMS1554664-supplement-Sup_DataSet_4.xlsx-GO_ALS_AB-Unnamed_165
Genes (29): ARRB1, CHEK1, CLOCK, CTDSPL2, CYB561A3, DHX9, DUSP10, DYNC1LI2, EPHA7, GAP43, GTF2H2, HMGN3, JAGN1, LRIG2, MIA3, MYBL1, NOSIP, P2RY1, PLSCR5, PNLIP, PPME1, PRDX5, RELA, RYR1, SETMAR, TGFBR2, UBE2E1, YWHAB, ZNF385A

Column: NIHMS1554664-supplement-Sup_DataSet_4.xlsx-GO_ALS_AB-Unnamed_166
Genes (27): CHD7, CHRNG, CTDSP1, DSCC1, DTL, FOXD2, FOXO3, FRMPD2, HAND2, HMGA2, HTR1B, IL6, KCNA2, LACRT, MYD88, NUDCD2, PI4KA, RTF1, SHANK2, SIX3, SMAD3, TNIP1, TPCN2, TRAP1, UBB, UBE2J1, WNT3A

Column: NIHMS1554664-supplement-Sup_DataSet_4.xlsx-GO_ALS_AB-Unnamed_167
Genes (27): ADAMTS5, BARD1, CITED2, CTDSPL, DAB1, DCTN3, FGG, FZD5, HTR1A, IL10, KLHL8, LONRF2, MDM2, NHP2, OR51E2, PDCD4, PRDM5, PRKAA2, RACK1, SATB2, SCN8A, SLC23A1, STAT5B, SYCE1, TEAD1, TEC, TRMT5

Column: NIHMS1554664-supplement-Sup_DataSet_4.xlsx-GO_ALS_AB-Unnamed_168
Genes (27): AGT, ANTXR2, ANXA6, ARF6, BRINP3, CACNB3, CDH2, CEBPB, CSNK1E, ECHS1, FARS2, FBXO4, FBXO45, FGA, KLF4, KNL1, LEF1, LRTM1, MARCHF1, MED4, MITF, MLH3, OXTR, RNF139, SSB, TLR1, WNT7A

Column: NIHMS1554664-supplement-Sup_DataSet_4.xlsx-GO_ALS_AB-Unnamed_169
Genes (26): CENPO, CNIH2, DAB2IP, DBI, DNMT3A, DTX3L, E2F7, ETFBKMT, FGB, FZD5, IL6, LRRC8B, MFF, NUP54, OR56A1, PLA2R1, PLSCR1, RAD9A, RNF175, RPL7L1, SLC26A5, SLIT2, SPSB1, STYXL1, TLR6, TNFSF12

Column: NIHMS1554664-supplement-Sup_DataSet_4.xlsx-GO_ALS_AB-Unnamed_170
Genes (27): ADORA1, ATAD2B, BAIAP2, BCL2, BLK, BRCA2, C2CD2L, CACNA1E, CEBPA, DGKQ, DNA2, EGFR, IHO1, IL10, MAPK15, MARCHF6, MTERF1, NLGN2, NLRP6, NSMCE2, P2RY6, PDIA4, PPP3CA, RIPK1, SLC9B2, TAF10, ZNF292

Column: NIHMS1554664-supplement-Sup_DataSet_4.xlsx-GO_ALS_AB-Unnamed_171
Genes (27): ABI1, ADCY5, AQP1, AQP4, BNIP3, ECSCR, FBXL14, GHRL, HELLS, IL1RN, KANSL2, LIG4, MPST, MYRIP, OR5T1, PAX5, PPP1R9A, PRICKLE1, RAG1, RPL7, SKP2, SNCA, SSB, TLR2, TMEM184A, TRAF6, WDFY3

Column: NIHMS1554664-supplement-Sup_DataSet_4.xlsx-GO_ALS_AB-Unnamed_172
Genes (26): ANP32D, ANXA2, APOA2, ARRB1, BRSK2, CDK5R1, CENPE, DCSTAMP, DNAAF4, ENY2, KCNE2, KLHL3, MRPS12, MRRF, MUC20, NEK1, NR5A1, SETD1B, SLC19A1, STAT6, TFDP1, THOP1, TNIP1, UCN, YWHAG, ZWILCH

Column: NIHMS1554664-supplement-Sup_DataSet_4.xlsx-GO_ALS_AB-Unnamed_173
Genes (25): ABAT, AMFR, CDK1, CKAP5, CREBZF, CTSV, EIF4EBP2, GIP, GRIK2, IGFBP3, IVD, KDM3B, LEP, MAP2K5, METTL21C, PAX9, RNF217, SHARPIN, SLCO4C1, SMAD3, SNRPF, SYCP3, UBAP1, UBE2N, ZNF738

Column: NIHMS1554664-supplement-Sup_DataSet_4.xlsx-GO_ALS_AB-Unnamed_174
Genes (25): ABI2, ADAMTS13, ARF6, CD34, CENPS, EGR1, EIF3M, EPHA1, FABP7, HMG20A, ITGB2, MAFB, MAP2K5, MRPL34, NABP2, NKX3-1, NUP58, OR56A4, PAK2, SCRIB, SHPRH, TCAF2, TLR2, TNKS, UCP2

Column: NIHMS1554664-supplement-Sup_DataSet_4.xlsx-GO_ALS_AB-Unnamed_175
Genes (24): ADRA2C, ANP32A, ASB15, BRCA2, C9orf72, CD14, CEBPD, CELF1, CHRM2, CYP1B1, FEM1B, HORMAD2, KCNG2, LMNA, MGARP, MUC16, NCAPH, NDUFA10, PARP9, RET, RNF213, SKIC8, SLC29A2, TOR2A

Column: NIHMS1554664-supplement-Sup_DataSet_4.xlsx-GO_ALS_AB-Unnamed_176
Genes (24): AMN, ASB10, CEBPA, DRD1, FGF5, G3BP2, GCSH, GPR27, MXRA8, NPLOC4, NSMF, PARD3, PCSK9, PELI3, PENK, PIF1, PML, PTH1R, PTPN11, RNF212, SLC22A1, TSHZ3, YAP1, YTHDF1

Column: NIHMS1554664-supplement-Sup_DataSet_4.xlsx-GO_ALS_AB-Unnamed_177
Genes (25): ADGRB1, ANXA3, ATG4D, AURKB, CHRM5, CKB, COL6A3, DHX38, FBXO25, FBXW8, FOXD1, IL21, LRRC4C, MRPL49, MYO1D, MYOCD, NAPEPLD, NRXN1, ONECUT1, PAQR5, PLEKHF1, PML, RNF2, TBK1, TRH

Column: NIHMS1554664-supplement-Sup_DataSet_4.xlsx-GO_ALS_AB-Unnamed_178
Genes (24): ABAT, APBB1, C14orf39, EOGT, ESCO1, FAU, FGF2, GRIN2A, KIF2B, MGMT, MSTN, MTRFR, MUC20, MYOG, NPY2R, PPID, PPP3CA, PTPRJ, SNX20, STING1, TP53, TRAF6, UHRF2, VCAM1

Column: NIHMS1554664-supplement-Sup_DataSet_4.xlsx-GO_ALS_AB-Unnamed_179
Genes (24): ACSS2, BMP8A, CBX4, EGF, EIF4A3, EIF4E, FBXO10, FGG, IDH1, ILK, INSR, ITGB3BP, KCNJ10, LATS2, MUC6, PDE4B, POGLUT1, PRKN, RB1, RRS1, SMC6, TRIM24, UBE2O, UBXN6

Column: NIHMS1554664-supplement-Sup_DataSet_4.xlsx-GO_ALS_AB-Unnamed_180
Genes (24): ADRA2C, AKT1, ANAPC2, ANKS1B, CSN3, ERBB4, FFAR3, FGA, FGF7, FSTL1, KIF2C, LRSAM1, MCCC2, MUC1, NDEL1, NEUROG3, PPP1R1C, RCC1, RILP, SMAD4, TGFBR2, TSSK4, USP8, ZFP36L2

Column: NIHMS1554664-supplement-Sup_DataSet_4.xlsx-GO_ALS_AB-Unnamed_181
Genes (24): ANXA3, ASXL1, C1QTNF12, CD320, CDC26, DHX30, EGR2, ESR2, FGB, FOXO1, GEMIN7, HERC4, HTR3A, IGF1R, IGFBP7, IMPACT, IRF7, NUF2, P3H4, PTCH1, SKA2, SLC9A4, SYN3, TPRA1

Column: NIHMS1554664-supplement-Sup_DataSet_4.xlsx-GO_ALS_AB-Unnamed_182
Genes (24): ALB, BCL2, DMRTC2, EFNA5, ELOC, FBXO28, GPD1L, GTF2A2, KLHL35, LAMP1, LEF1, MRPL35, NTRK3, OTP, PKN1, PRKCD, PTCH1, RBFOX3, RERE, RNF152, SCRIB, SLC51B, SS18L1, VPS37C

Column: NIHMS1554664-supplement-Sup_DataSet_4.xlsx-GO_ALS_AB-Unnamed_183
Genes (24): BCL2, C1QTNF4, CD300LF, CLDN7, CNOT8, COQ3, CRTC3, HHEX, HOXC13, IQGAP1, KLHL1, KNTC1, LRPAP1, NPY5R, PARP1, PCLO, PLA2G6, PNOC, RAB4A, RXRA, SIRT3, TPH2, UBE2N, ZNF593

Column: NIHMS1554664-supplement-Sup_DataSet_4.xlsx-GO_ALS_AB-Unnamed_184
Genes (24): ANP32E, ANXA2, ARRB2, BCR, C2CD2L, CCL11, CKS2, CX3CR1, GRSF1, LDLRAD4, LRRC70, MELTF, MYOCD, NSMCE3, OR13F1, PARP10, PRG3, PSEN2, PTPRR, RB1, RFX6, SAE1, TERT, UBE3B

Column: NIHMS1554664-supplement-Sup_DataSet_4.xlsx-GO_ALS_AB-Unnamed_185
Genes (24): AKR1C1, ARRB2, ARSK, CADM1, CITED2, CPLX1, DYNC1LI1, HSF1, ID4, IMPACT, MAGI2, METTL21C, NCOA5, NSG1, POLR3C, PRDM16, PRKN, RASGRP1, RIDA, RNF144A, RPUSD3, SHARPIN, SNRPG, TP53

Column: NIHMS1554664-supplement-Sup_DataSet_4.xlsx-GO_ALS_AB-Unnamed_186
Genes (24): ABLIM3, CARD14, CEBPB, CENPC, CTNND2, ERAL1, ERBB2, ESR2, FBXO4, FFAR3, GPX8, L3MBTL1, MTF2, PCSK9, PGAP1, POLR2D, PPP1R15B, RBPJL, SHISA7, TACSTD2, THY1, TLR5, WRN, ZNRF2

Column: NIHMS1554664-supplement-Sup_DataSet_4.xlsx-GO_ALS_AB-Unnamed_187
Genes (24): ABHD2, ADRB2, AKR1C4, CACUL1, CYP7B1, DAP3, DMBT1, ERAP1, FIP1L1, GJB2, IRS2, KLHDC3, KLHL17, NHP2, PINK1, PPP1CC, SAA1, SCYL1, SETDB1, SIAH2, SLC51B, TNFRSF11A, UBASH3B, UBB

Column: NIHMS1554664-supplement-Sup_DataSet_4.xlsx-GO_ALS_AB-Unnamed_188
Genes (23): APP, ARK2N, ARNT, BOD1, CASP7, CLDN4, DMGDH, ERAP2, H2AX, IGF2BP1, JUP, KCNJ11, KISS1, LRRK1, NSG2, NTRK3, PIK3R1, RELA, RNF41, RUNX2, SHISA6, SLC5A3, TREML4

Column: NIHMS1554664-supplement-Sup_DataSet_4.xlsx-GO_ALS_AB-Unnamed_189
Genes (24): AJAP1, AKT1, CBLC, CDCA5, DGLUCY, DPP4, HIKESHI, HUS1B, ILK, INSR, MTX1, PLSCR1, SELENOM, SH2D5, SHH, SMYD2, SOX9, STX8, TGFB1I1, TLR1, TRIM36, UBE2E2, UCHL1, ZNF385A

Column: NIHMS1554664-supplement-Sup_DataSet_4.xlsx-GO_ALS_AB-Unnamed_190
Genes (23): CACNA1E, CAMKMT, CES1, COL1A2, EIF4E, ENC1, ENDOG, EPHA2, FBXL2, GM2A, GRM7, GTF2F1, HMBOX1, HMGB1, INSM1, KGD4, LARP4, LEP, NLRP12, NPC1, RABGEF1, TTC3, UBB

Column: NIHMS1554664-supplement-Sup_DataSet_4.xlsx-GO_ALS_AB-Unnamed_191
Genes (24): ABL2, AP2A1, ARRB2, BLM, CARM1, CCNB1, CD14, CEP135, EIF4A1, FBXL7, GPX4, KNDC1, LIPC, MED1, NAT8, PIM3, SAMSN1, SMARCC1, SRC, SREBF2, TERF1, TRIP12, UPF2, XRCC6

Column: NIHMS1554664-supplement-Sup_DataSet_4.xlsx-GO_ALS_AB-Unnamed_192
Genes (23): ATM, BAG3, BCL10, C5AR1, CARM1, CENPB, DYRK3, EEF2, FAM3D, FBN1, HMGCS2, INSR, LIPT1, PDZK1, PHF2, PIK3R4, RPL26, SH3RF1, SH3RF2, SIPA1L1, SMN1, STAT5B, UBE2G2

Column: NIHMS1554664-supplement-Sup_DataSet_4.xlsx-GO_ALS_AB-Unnamed_193
Genes (24): ASIC3, CARS2, CHEK1, DHX36, DNM3, ELOC, ENPP1, HAX1, HSP90B1, ING2, MAGOH, METTL21A, NCK1, NKX2-2, PROP1, PTPN14, RXRG, SELENOT, SNCG, SRC, SYCP1, UBOX5, WASHC2C, XCL1

Column: NIHMS1554664-supplement-Sup_DataSet_4.xlsx-GO_ALS_AB-Unnamed_194
Genes (24): AGFG1, ARL2, B2M, CHAMP1, DGKQ, DLGAP2, DSN1, GEMIN6, ISCA1, LCAT, LPL, MYD88, MYO1C, NR1I3, OVOL2, PARS2, PLCG2, PRKN, RABGEF1, RPS27A, SMAD2, SNCA, STAT3, XDH

Column: NIHMS1554664-supplement-Sup_DataSet_4.xlsx-GO_ALS_AB-Unnamed_195
Genes (24): ARC, CDK5R1, CNTNAP2, EPHA5, FANCD2, FBXL18, GLS2, GOLIM4, GRM5, INS, IRAK4, KBTBD8, NCAPD3, PPIB, PPP1R15B, RORC, SETD7, SLC22A6, SLC26A6, SMC5, THRA, UBE2L3, UCP2, UHMK1

Column: NIHMS1554664-supplement-Sup_DataSet_4.xlsx-GO_ALS_AB-Unnamed_196
Genes (24): ACTA1, APOC2, BLOC1S1, CDKN2A, CENPU, CERCAM, CLEC4C, DEAF1, DOC2B, EIF4E3, EPHA5, GRIN3A, HCLS1, HHEX, MAP2K1, PINK1, REP15, RIN1, RNF20, SFRP2, SIX1, SPOUT1, STK39, TRIM69

Column: NIHMS1554664-supplement-Sup_DataSet_4.xlsx-GO_ALS_AB-Unnamed_197
Genes (23): AQP1, BMPR2, CARD11, CENPW, COL3A1, DMTN, GPATCH11, GRM3, HP1BP3, JUN, MED7, NFKBIE, PARP1, PDGFC, POLE3, RNASEL, RPH3AL, RPL22L1, SEZ6L2, TRAF6, ZIC1, ZNF354A, ZNRF1

Column: NIHMS1554664-supplement-Sup_DataSet_4.xlsx-GO_ALS_AB-Unnamed_198
Genes (23): BAIAP2, CDC50B, CNGA3, ERBB4, IL12A, MRPL44, MTDH, PJA2, RANBP2, SH2D1B, SH3RF2, SIN3A, SIN3B, SLC26A6, SLC5A8, SPC25, SYCE1L, TAF5, TMEM9B, TTBK1, UCN, ZFP91, ZFYVE28

Column: NIHMS1554664-supplement-Sup_DataSet_4.xlsx-GO_ALS_AB-Unnamed_199
Genes (23): AIMP1, CDKN2A, CHMP6, CNOT9, COL4A3, CPEB1, CSF1R, CYP27A1, EGFR, ING1, KAT14, LIMS1, LRRC3, MYO1D, NHLRC1, PJA2, PSAPL1, RNF212B, SLCO1B3-SLCO1B7, SMARCA4, SUV39H2, TLR9, UBE2L6

Column: NIHMS1554664-supplement-Sup_DataSet_4.xlsx-GO_ALS_AB-Unnamed_200
Genes (22): AQP1, CDK5R1, CHEK1, DCLRE1C, EPHA1, FBXO32, FOXE1, HCAR2, HEATR3, HOXD10, LRP5, METAP1, MRPS9, PCSK9, PPRC1, RAET1G, RPL32, SHISA9, SIAH1, SYCE3, TACR3, VPS37D

Column: NIHMS1554664-supplement-Sup_DataSet_4.xlsx-GO_ALS_AB-Unnamed_201
Genes (22): ABAT, ANAPC7, APEH, BOD1L2, BOK, COL22A1, EEF1AKMT1, HOXD13, ISCU, KCNA2, KLHL40, LGR4, LRRD1, LYN, NCAPG2, NR1I2, NUP205, P2RY1, PLPP3, RAD17, RPS3, SCRIB

Column: NIHMS1554664-supplement-Sup_DataSet_4.xlsx-GO_ALS_AB-Unnamed_202
Genes (22): ABCE1, ALDH1L2, ATF3, ATPSCKMT, C1QTNF12, CDK1, CENPH, COMMD7, CRTAP, ERLIN2, FBXL22, GRIN2B, MUC12, MYOD1, NAIP, RAD21L1, RNF111, RUFY1, SLC17A8, SLIT2, SMG1, SOX2

Column: NIHMS1554664-supplement-Sup_DataSet_4.xlsx-GO_ALS_AB-Unnamed_203
Genes (20): CLEC6A, DDX19B, FOS, HMGA2, LRRTM1, MBIP, MIB2, MZB1, NQO1, NTRK2, PINX1, PLAG1, PRKD1, RPS14, SKP2, SLC38A9, SOX15, SUCLA2, SYCP2L, TRIM63

Column: NIHMS1554664-supplement-Sup_DataSet_4.xlsx-GO_ALS_AB-Unnamed_204
Genes (20): ARID5B, CABP1, CAV3, CCNT1, CDH2, CLVS1, CTF1, DUSP19, EID3, FASTKD4, HNRNPU, KCNJ14, KRT83, MUC5AC, PAM, PLA2G6, RNF166, RPL36AL, TOPORS, VIPAS39

Column: NIHMS1554664-supplement-Sup_DataSet_4.xlsx-GO_ALS_AB-Unnamed_205
Genes (20): ADRA2A, AHCTF1, AJUBA, ANKLE1, CSF1R, EGFR, MARCHF5, MTHFS, NDN, PMF1-BGLAP, PTP4A3, RNF149, RPUSD4, RSL1D1, TADA1, TIRAP, TMEM43, UBA52, UBE2Z, ZNRF2

Column: NIHMS1554664-supplement-Sup_DataSet_4.xlsx-GO_ALS_AB-Unnamed_206
Genes (19): BCL2, CFDP1, CHTOP, GNRH1, GPR135, IL18, IQGAP3, IRGM, KCNB2, MEI4, METTL17, MRPL47, NRL, PAQR3, PDGFD, RFX6, SUV39H2, UBR1, WWP2

Column: NIHMS1554664-supplement-Sup_DataSet_4.xlsx-GO_ALS_AB-Unnamed_207
Genes (19): AMFR, ASH2L, BUB3, CAMK2N2, COL24A1, CRH, FER, FPGS, LMNA, LRIT3, METTL3, PLOD2, PRNP, SLC9A9, SMURF1, TBX1, TLR9, UBC, UBE2L3

Column: NIHMS1554664-supplement-Sup_DataSet_4.xlsx-GO_ALS_AB-Unnamed_208
Genes (19): ACTN4, ADAM17, ANXA2, CCR4, CPSF4, FER, FGG, IRS2, LILRA4, MRPL50, NOLC1, NR6A1, PRKCD, RANBP2, RELA, SKA1, UBA52, UBE2J2, WT1

Column: NIHMS1554664-supplement-Sup_DataSet_4.xlsx-GO_ALS_AB-Unnamed_209
Genes (19): ALAD, ALDH1B1, BANK1, CNP, CNTN2, FGA, FLCN, GATA5, LILRA2, MRPL16, NSMCE2, PBX1, POU4F2, TBK1, U2AF1L4, UBE2V1, UBL4B, UVSSA, ZER1

Column: NIHMS1554664-supplement-Sup_DataSet_4.xlsx-GO_ALS_AB-Unnamed_210
Genes (19): ADAM8, BUB1B, COL8A2, CXXC1, HGS, HRAS, LAMP1, MAGEL2, MARS1, MED27, MERTK, NARS2, NOTCH1, NRG3, SLC51B, SPRY1, SRSF2, TICAM2, TRIM28

Column: NIHMS1554664-supplement-Sup_DataSet_4.xlsx-GO_ALS_AB-Unnamed_211
Genes (18): ADM, ATR, CHP1, DNMT1, DUSP7, GABRA5, GRAP, IRS2, KAT6B, LAMP1, MRPL15, NXF1, SAV1, SCG2, SEC13, TRUB2, UBE2Q1, UBE2V1

Column: NIHMS1554664-supplement-Sup_DataSet_4.xlsx-GO_ALS_AB-Unnamed_212
Genes (19): DYNC1I1, EEF2, F2RL1, FBXL13, FBXO17, FDX1, LAMB2, LRRK2, MAGOH, MAPT, NSMCE2, PIP5K1C, POU4F1, PRKDC, SCGB1A1, THY1, TOP2A, UCP3, WNT7B

Column: NIHMS1554664-supplement-Sup_DataSet_4.xlsx-GO_ALS_AB-Unnamed_213
Genes (18): ANGPT1, BACE1, BRPF1, BSX, CASP3, CES3, DBT, HMGB1, JMY, KLHL10, LYN, NEUROD1, PAK1, RARA, RPSA, RTN4RL2, UCP2, ZNF276

Column: NIHMS1554664-supplement-Sup_DataSet_4.xlsx-GO_ALS_AB-Unnamed_214
Genes (18): ADGRF1, CES2, FOXG1, GPER1, HADHB, HMGA2, IL1RAP, KCNJ11, LAMTOR4, LRRK1, LSM14A, MED11, MIS18A, NCOR2, NUP35, PAXIP1, STAT3, ZNF304

Column: NIHMS1554664-supplement-Sup_DataSet_4.xlsx-GO_ALS_AB-Unnamed_215
Genes (17): AUTS2, CCNF, CEBPG, FAAP24, FAM20C, FOXO1, GFM1, IWS1, LITAF, LRPPRC, MCRS1, MYO18A, PMF1, SRC, TYMS, WNK2, WNT3A

Column: NIHMS1554664-supplement-Sup_DataSet_4.xlsx-GO_ALS_AB-Unnamed_216
Genes (17): ADAMTSL1, ANXA6, CTBP1, DACT1, DHX30, DNA2, EIF4E, EPHB1, GRM5, KLHL17, OTULIN, PAWR, PHF2, RECQL4, SRC, SYVN1, THOC7

Column: NIHMS1554664-supplement-Sup_DataSet_4.xlsx-GO_ALS_AB-Unnamed_217
Genes (17): APRT, CRTC2, DIO3, JUN, LRWD1, MYO1C, NDRG2, POGLUT3, POU4F2, PPA2, PPARG, SAMSN1, SKOR1, UPF3A, WNT3A, ZC3H12A, ZYG11B

Column: NIHMS1554664-supplement-Sup_DataSet_4.xlsx-GO_ALS_AB-Unnamed_218
Genes (17): CALR, CLEC9A, GRB2, HADH, HARS1, KASH5, KLHL21, LRRK2, NR3C2, NTRK1, PPARGC1B, PRKCD, RAN, SPRED1, TAF6L, TGM2, TTN

Column: NIHMS1554664-supplement-Sup_DataSet_4.xlsx-GO_ALS_AB-Unnamed_219
Genes (17): APOD, ARSJ, AURKB, INPP5F, LRTM2, MAFB, NODAL, PRKAA1, PYM1, RPS6KA4, SLA, SLBP, SPC24, TFDP1, TRIM58, YARS2, ZFP36L2

Column: NIHMS1554664-supplement-Sup_DataSet_4.xlsx-GO_ALS_AB-Unnamed_220
Genes (17): ABCE1, ANKRD17, CALR, DAB2, DPY30, ETFBKMT, FGF18, INPP5B, KLHDC8A, LBH, LRP8, PENK, PRKAA2, RNF139, S100A5, SMPD1, UBL5

Column: NIHMS1554664-supplement-Sup_DataSet_4.xlsx-GO_ALS_AB-Unnamed_221
Genes (17): BCL2L11, CIITA, COL18A1, FZD1, GFI1, GHRL, ILK, MRPL36, MYO5A, NDUFA9, PHB2, RAB12, RANBP3L, SMC6, TCAF1, TRIM17, WBP2

Column: NIHMS1554664-supplement-Sup_DataSet_4.xlsx-GO_ALS_AB-Unnamed_222
Genes (17): BMP6, DPY30, ENC1, GAS6, H3-3A, H3-3B, KIT, KLHL14, MMAB, NRG1, RACK1, SLU7, TERF2IP, TH, UBA52, UGT1A1, ZSWIM2

Column: NIHMS1554664-supplement-Sup_DataSet_4.xlsx-GO_ALS_AB-Unnamed_223
Genes (17): CEBPA, CLEC6A, DUSP18, FBXO41, HNRNPU, IWS1, KDM6B, LRP8, NQO1, NTRK1, PINK1, PLEKHM1, SELENOF, SGO2, SHH, SUOX, TCEA2

Column: NIHMS1554664-supplement-Sup_DataSet_4.xlsx-GO_ALS_AB-Unnamed_224
Genes (17): ARSI, CDK5, CLASP2, ETFA, ITGB2, IVL, KIT, NPM1, NR4A2, PCNA, PHB1, PRKDC, RNF149, RPS21, SMURF1, TICAM2, VAMP2

Column: NIHMS1554664-supplement-Sup_DataSet_4.xlsx-GO_ALS_AB-Unnamed_225
Genes (16): CHMP1B, CYP11A1, DCST1, DUS2, DYRK1A, MEN1, MTOR, NOTUM, PENK, PHAX, PPARGC1B, PRMT2, PYGO2, RPS7, THOC7, TRIM16

Column: NIHMS1554664-supplement-Sup_DataSet_4.xlsx-GO_ALS_AB-Unnamed_226
Genes (15): ABAT, CRTC2, GRIP1, KBTBD8, LRIG2, MBD2, MEAF6, NRG2, ORM1, PDIA2, POLG, PSCA, PSIP1, QARS1, YEATS2

Column: NIHMS1554664-supplement-Sup_DataSet_4.xlsx-GO_ALS_AB-Unnamed_227
Genes (15): CD300A, CHEK2, CLEC5A, EIF2AK3, FGF17, GCSH, GRHL1, INPP5F, MEAF6, NODAL, RNF25, SRL, SYK, TONSL, WDR82

Column: NIHMS1554664-supplement-Sup_DataSet_4.xlsx-GO_ALS_AB-Unnamed_228
Genes (15): CLOCK, DMTN, DOC2B, FBXO32, KLF15, LRRC14, MAD2L1, NOL6, NPY2R, PAIP1, PBK, RCHY1, TOP1, TOR3A, TP53

Column: NIHMS1554664-supplement-Sup_DataSet_4.xlsx-GO_ALS_AB-Unnamed_229
Genes (14): ACE, BACE1, BDKRB2, FBXO40, FOXH1, GIGYF2, KRT16, NEMF, PHF21A, RPL38, SENP2, SIRT3, SST, TERT

Column: NIHMS1554664-supplement-Sup_DataSet_4.xlsx-GO_ALS_AB-Unnamed_230
Genes (14): DHX9, DTX3L, HEXIM2, KRT14, MRPL57, PJVK, RAD21, SOD1, TAF6L, TRDN, TRIM63, TSC1, WDR82, ZFYVE28

Column: NIHMS1554664-supplement-Sup_DataSet_4.xlsx-GO_ALS_AB-Unnamed_231
Genes (14): APOA2, COL4A1, CPSF2, EIF1, HELT, ITGB2, LDLRAD4, MRPL24, ORC5, PRDM9, RACK1, RNF168, RPS6KA4, TTC5

Column: NIHMS1554664-supplement-Sup_DataSet_4.xlsx-GO_ALS_AB-Unnamed_232
Genes (14): AMTN, BRIP1, CASQ1, CEP57, DCTN1, FBXW12, H2AX, LRP5, NSD1, PKIG, RPL4, RUNX1, SHC1, WRN

Column: NIHMS1554664-supplement-Sup_DataSet_4.xlsx-GO_ALS_AB-Unnamed_233
Genes (14): ACTL6A, ANAPC10, BRD7, COL14A1, EIF1AD, IL6R, NOLC1, NR2F6, PLPP3, PRELP, RGS14, SMN2, SUGT1, TARS2

Column: NIHMS1554664-supplement-Sup_DataSet_4.xlsx-GO_ALS_AB-Unnamed_234
Genes (14): BGLAP, CHP2, EFNA1, FGFR4, GATA4, GFI1, LRRK2, MCL1, MRPL48, RNF180, S100B, SENP8, SKA3, WNT7B

Column: NIHMS1554664-supplement-Sup_DataSet_4.xlsx-GO_ALS_AB-Unnamed_235
Genes (14): ANAPC16, APBB1, APOD, COL25A1, EIF4E1B, ITGA5, MED30, MRPL9, NLRP3, POLR2M, PRMT2, SKIL, SMAD3, YWHAG

Column: NIHMS1554664-supplement-Sup_DataSet_4.xlsx-GO_ALS_AB-Unnamed_236
Genes (13): CDK9, CENPN, COL27A1, DDR2, FABP4, HECTD2, LITAF, PAQR6, PYCR2, SNRPD1, SOX11, TAF10, TAL1

Column: NIHMS1554664-supplement-Sup_DataSet_4.xlsx-GO_ALS_AB-Unnamed_237
Genes (13): DALRD3, FBXO22, FOXH1, JAK1, KLF4, MARCHF8, MCM7, MRPS5, NEUROD1, PAX5, PKIA, POP5, SERPINA1

Column: NIHMS1554664-supplement-Sup_DataSet_4.xlsx-GO_ALS_AB-Unnamed_238
Genes (13): DDR2, EIF3K, IL27, KBTBD6, KMT2D, KRTAP4-3, LIPT1, NDEL1, NR5A1, RPSA, S100A9, SOCS5, SSTR5

Column: NIHMS1554664-supplement-Sup_DataSet_4.xlsx-GO_ALS_AB-Unnamed_239
Genes (13): ALPL, APTX, ARIH1, CDC40, CENPV, CTNNB1, HSPD1, MME, PDGFA, PER1, PKDCC, QARS1, S100A12

Column: NIHMS1554664-supplement-Sup_DataSet_4.xlsx-GO_ALS_AB-Unnamed_240
Genes (13): ABHD10, AGL, COL13A1, DCTN5, DMRT1, IL20, KIAA1586, LRRC15, RAG1, RNF25, SAMD4B, SLC30A10, STAT3

Column: NIHMS1554664-supplement-Sup_DataSet_4.xlsx-GO_ALS_AB-Unnamed_241
Genes (13): ADA, AHCYL1, AMT, ATP1A1, F5, FBXO22, GADD45GIP1, IL24, PARP14, SETD5, STK36, TERF2IP, TFAP2A

Column: NIHMS1554664-supplement-Sup_DataSet_4.xlsx-GO_ALS_AB-Unnamed_242
Genes (13): COLGALT2, IGFBP7, ING5, MARCHF5, PKIG, PLK1, PRKCI, PSTK, SNCA, TGFA, TRIB1, TRIM68, YAP1

Column: NIHMS1554664-supplement-Sup_DataSet_4.xlsx-GO_ALS_AB-Unnamed_243
Genes (13): ADORA1, AIM2, CBR4, CES1, GTF2B, INSM1, KLHL26, KRTAP4-5, MBD6, TET2, TGFBR2, TRNAU1AP, UPF3A

Column: NIHMS1554664-supplement-Sup_DataSet_4.xlsx-GO_ALS_AB-Unnamed_244
Genes (13): CHRNA9, COL5A2, EIF2S3B, FARS2, HNRNPD, NKX6-1, NTRK1, RNF187, RYK, SIN3A, TERB2, UCN, XPO6
